Source: Rummagene, which extracts columns of genes from supplementary tables. Genes are given as human symbols even where the study used another organism, and not in the table's order.

Genes (1080): ABAT, ABCG1, ABHD2, ABITRAM, ACADVL, ACP5, ACSL4, ACVR1, ACVR2A, ACVRL1, ADAMTS13, ADCY4, ADCY6, ADCY8, ADGRA2, ADIG, ADIPOQ, ADIPOR1, ADORA1, ADORA2A, ADORA2B, ADRA2A, AGRP, AGT, AGTR1, AGTR2, AGXT2, AHCY, AIF1, AKAP6, AKR1B1, AKT1, AKT2, ALDH3A2, ALDH5A1, ALDH7A1, ALG10B, ALKAL2, ALKBH4, ALOX15, ALOX15B, AMOTL1, ANG, ANGPTL3, ANKRD17, ANKRD53, ANXA1, ANXA5, AOC1, AOC3, AP2A1, AP2S1, APC, APCS, APEX1, APLF, APOA4, APOA5, APOC3, APPL2, AQP1, ARCN1, ARF1, ARF4, ARF6, ARG1, ARG2, ARHGAP15, ARHGAP33, ARHGEF10, ARID2, ARL2, ARRB1, ARRB2, ARRDC3, ASAH1, ASB9, ASF1B, ASH1L, ASIC3, ASPM, ATF7IP, ATP11C, ATP1A2, ATP1B2, ATP2A2, ATP5F1A, ATP5F1E, ATP6V1A, ATP6V1B1, ATP8A2, ATR, ATXN3, AUTS2, AVPR1B, AXL, B3GNT4, BACE1, BAD, BAX, BAZ1A, BBS4, BCL2, BCL2A1, BCL2L1, BCL6, BCOR, BDKRB2, BECN1, BID, BIRC5, BLOC1S1, BMERB1, BMP2, BMP4, BMP6, BMP7, BOD1, BPIFA1, BRD1, BTN3A1, C14orf39, C1GALT1C1, C1QBP, C3, CABP1, CACNG7, CALB1, CALCOCO1, CALR, CALY, CAPN2, CAPNS1, CAPRIN2, CARTPT, CASR, CAST, CAT, CAV2, CAV3, CAVIN3, CCAR2, CCDC136, CCDC24, CCDC88A, CCL14, CCL21, CCL23, CCL24, CCL3, CCL7, CCNA2, CCNH, CCNK, CCR4, CD160, CD1B, CD200R1, CD27, CD300LB, CD3E, CD40, CD74, CD8A, CDC20, CDC37, CDC6, CDH24, CDK5R1, CEACAM1, CEP250, CERS2, CFAP54, CGA, CHD5, CHI3L1, CHIT1, CHM, CHMP6, CHP2, CHRM1, CHRM5, CHRNA6, CHRNE, CIB1, CIDEB, CIT, CLCNKA, CLDN4, CLEC4D, CLIP3, CLK1, CLU, CMA1, CNN2, CNOT4, CNOT9, CNTF, COA6, COA8, COL1A2, COL27A1, COL2A1, COL4A1, COL4A3, COL5A1, COL6A1, COMT, COPS8, CORO1A, COX11, COX19, COX7B, CPAP, CPB2, CPEB1, CPN1, CPS1, CREB3L3, CRH, CRHR1, CRK, CRKL, CRLF3, CRLS1, CRMP1, CSF3, CSK, CSNK1E, CST11, CST4, CSTA, CTBP1, CTDP1, CTNNB1, CTNNBIP1, CTSG, CTSS, CTSZ, CTTN, CUX2, CX3CL1, CX3CR1, CXCL11, CXCL12, CXCL14, CXCL17, CYBA, CYBB, CYC1, CYLC2, CYP11A1, DAB2IP, DACT1, DAGLA, DCAF13, DCTN4, DDA1, DDIT3, DDR1, DDX49, DDX60, DECR2, DEFA1B, DEFB104B, DENND1B, DGKQ, DGUOK, DHRS3, DHX15, DHX38, DHX9, DIAPH1, DIO3, DIXDC1, DLD, DLX3, DMC1, DMPK, DMRT1, DMTN, DNAI1, DNAJC19, DNAJC3, DNM2, DNMT1, DNMT3B, DOCK1, DOCK11, DOP1A, DOP1B, DRD1, DRD2, DRD4, DSCAM, DTX1, DTX3L, DUSP22, DUSP3, DUSP4, DUSP6, DVL1, DYNC1H1, DYSF, DZIP1L, E2F6, ECE1, EDA, EDAR, EDN2, EDN3, EDNRB, EEF2K, EFNA5, EGFL6, EHD2, EHMT1, EHMT2, EIF2B1, EIF2B5, EIF4G1, ELK3, ELOB, ELOVL3, ELP2, ENDOV, ENO1, EP300, EPGN, EPHA2, EPHA5, ERC2, ERCC4, ERCC5, ERCC6, ERLEC1, ERO1A, EVL, EXOSC6, EXOSC7, EXT1, EYA3, EZH2, F13A1, F13B, F2RL1, FABP6, FABP9, FAM9B, FAT1, FBL, FBLN2, FBXO32, FBXO5, FBXW11, FBXW12, FCGR2B, FCN1, FCRL3, FDFT1, FECH, FGF10, FGF18, FGF2, FGF21, FGF8, FGFR1, FGFR2, FIS1, FKBP4, FLNA, FMN2, FN1, FOLR1, FOS, FOXJ1, FOXL2, FOXO1, FPR2, FRS2, FRZB, FUNDC1, FYN, FZD10, FZD3, FZR1, G3BP2, G6PD, GAA, GABRB2, GADD45A, GADD45G, GALNTL5, GATA2, GATA4, GCLC, GCNT3, GGCT, GHSR, GJB2, GLI2, GLI3, GLIS3, GLRA2, GLS, GLT6D1, GNAI2, GNAT2, GNB1, GNG3, GNGT1, GNPDA2, GOLGA8M, GOT1, GPAT4, GPC3, GPC4, GPD2, GPER1, GPI, GPR183, GPR35, GPSM1, GPX1, GPX3, GRB10, GRB2, GREM1, GRIN1, GRIN3A, GSK3A, GSN, GSTP1, GUCY2C, GZF1, H1-0, H2AX, H2BW1, H3C3, H3C6, H4C4, HAUS3, HCLS1, HDAC9, HEATR5B, HELLS, HERC1, HES1, HEXIM2, HHEX, HIBCH, HILPDA, HIVEP3, HLA-E, HLF, HMGA2, HMGN1, HMOX1, HNF1B, HNRNPA1, HNRNPC, HOXA6, HOXB1, HOXD11, HRH2, HRH3, HS6ST1, HSD17B4, HSP90AB1, HSP90B1, HSPA5, HTD2, HTR1B, HTR2C, HTRA1, HTT, HUS1, ICA1, ICAM1, ICAM2, ID1, ID4, IDH2, IFI44L, IFNA14, IFNB1, IFNLR1, IFNW1, IGF1, IGF1R, IKZF3, IL12B, IL1A, IL2, IL23A, IL23R, IL36A, IL36B, IL36G, IL4, IL7, ILK, INHBA, INHBB, INPP5D, IP6K1, IPO5, IQGAP1, IRF1, IRS1, ITGB2, ITGB6, ITIH2, ITPR1, ITSN1, JAK2, JUN, KAT14, KCNA1, KCNA5, KCNB2, KCNH2, KCNJ11, KCNJ13, KCNK3, KDM6B, KHK, KIF1C, KLC1, KLF4, KLF6, KLK2, KRAS, KRT12, KRTAP6-1, LAMB3, LAMC2, LARP1, LARP4, LAT, LCE2B, LCE5A, LCN2, LDB1, LDHA, LDLR, LEP, LGALS1, LGALS3, LHB, LILRB1, LILRB3, LIMA1, LIMK1, LIMS1, LMOD2, LMX1A, LOX, LPAR1, LPGAT1, LPO, LRP1, LRP4, LRRC7, LRRC8A, LRRC8D, LSM1, LYPD1, LYPD3, LYPLA2, LZTS1, MACROH2A1, MAG, MAL, MANBA, MAP1B, MAP2, MAP2K4, MAP2K5, MAP3K11, MAP3K4, MAPK14, MAPK8IP2, MAPK9, MAPKAPK2, MARK1, MATN1, MBD3, MBL2, MCM3, MDC1, MDH2, MDM2, MECP2, MED12, MEGF8, MEN1, MGAT5, MKS1, MMP9, MND1, MORF4L1, MOS, MPC2, MRC1, MRE11, MRPL19, MRPL34, MSH2, MSH4, MSTN, MSTO1, MSX1, MTCH1, MTMR2, MUC1, MUC19, MUC20, MYO3B, MYO5A, MYO7A, MYOC, MYOF, MYOG, NAB1, NAP1L4, NCK1, NCKIPSD, NCOA4, NDST3, NDUFB2, NDUFC1, NEDD4L, NEK6, NETO1, NEUROG1, NF1, NFATC2, NIBAN1, NKX2-2, NKX3-1, NKX6-1, NKX6-2, NLGN1, NLGN4X, NLRX1, NNAT, NOG, NOLC1, NOS1, NOS1AP, NOS2, NOTCH1, NOTCH2, NOTCH3, NOX4, NPR1, NQO1, NR2E1, NR2F2, NR4A1, NR4A3, NRAS, NRGN, NSMCE2, NTF3, NTSR1, NUDT15, NUP133, NUP153, NUP37, NUP58, NVL, OBSL1, OLFM2, OPHN1, OPN5, OR4B1, OR52W1, OR5M3, OR5M8, OR6N1, OR8K3, OSBPL8, OSR1, OTC, OVOL2, OXCT1, OXT, P2RX6, P2RX7, P2RY4, PANX1, PATL2, PAX7, PCDHB8, PCK1, PCK2, PCM1, PCSK9, PCTP, PDCD10, PDCD1LG2, PDCD2, PDE12, PDE3B, PDE4D, PDGFRA, PDK2, PDSS1, PDZD7, PF4V1, PFKFB1, PFKFB2, PFN1, PFN2, PGF, PGK1, PGM5, PGR, PHB2, PHEX, PHKG2, PHLDB2, PIAS4, PICK1, PIGC, PIGG, PIK3C2B, PIK3C3, PIK3R4, PINK1, PIWIL4, PKN3, PKP2, PLA2G10, PLA2R1, PLCB1, PLCH1, PLK1, PLK5, PLXNA3, PLXNB1, PLXNB2, PLXND1, PMAIP1, PML, POLR2A, POLR2J, POU2F3, POU4F1, POU5F1, PPARA, PPARG, PPP1R13B, PPP1R16A, PPP1R37, PPP6R1, PPT1, PRKAA1, PRKAA2, PRKAB2, PRKCD, PRKCE, PRKCG, PRKCQ, PRKG1, PRKG2, PRKN, PRNP, PROX1, PRXL2A, PSIP1, PSMA3, PSMA8, PSMB6, PSMC3, PSMC6, PSMD10, PSMD11, PSMD2, PSMD9, PSMF1, PTF1A, PTGER2, PTH, PTPA, PTPN2, PTPRA, PTPRS, QPRT, RAB11A, RAB11FIP2, RAB1A, RAB43, RAC1, RAD9A, RAD9B, RAF1, RAP2A, RAPGEF1, RARG, RASGRP4, RB1, RB1CC1, RBBP4, RBBP8, RBM15B, RCC1, RCHY1, RELA, RELN, RFC3, RFWD3, RFX3, RGS10, RHOBTB2, RIF1, RIGI, RILPL1, RIMS1, RING1, RIPK1, RNF168, RNF183, RNF8, RO60, ROBO1, ROCK1, ROM1, ROR2, RORA, RPA2, RPL10L, RPL11, RPL19, RPL26, RPL30, RPL37, RPS15A, RPS19, RPS27A, RPS6KA1, RSAD2, RSPO2, RTN2, RTN4, RTRAF, RUNDC1, RXRA, S100A1, S1PR1, SASS6, SCARB1, SCD, SCGB2A1, SCGB2A2, SCN8A, SDC3, SDE2, SERP1, SERPINA5, SERPINB4, SERPINF2, SESN2, SETMAR, SETSIP, SFRP1, SFRP2, SFSWAP, SGK3, SGTA, SH3BP1, SH3RF1, SHFL, SHH, SHMT2, SIPA1L1, SIRT1, SIX2, SKAP1, SLAMF1, SLBP, SLC11A2, SLC13A4, SLC18A2, SLC25A12, SLC25A14, SLC25A29, SLC25A32, SLC26A6, SLC30A1, SLC30A7, SLC33A2, SLC35B3, SLC38A8, SLC39A10, SLC39A12, SLC39A3, SLC39A7, SLC3A2, SLC44A4, SLC52A2, SLC5A1, SLC5A9, SLC7A4, SLC8A3, SLC9A1, SLPI, SMAD4, SMAD7, SMARCC2, SMO, SMURF1, SNAI2, SNAP23, SNCA, SNCAIP, SND1, SNRNP48, SNW1, SOBP, SOCS4, SOD2, SORBS2, SOST, SOSTDC1, SOX10, SOX2, SOX8, SP3, SP5, SPARC, SPRED1, SPTAN1, SQSTM1, SRD5A1, SREBF1, SRP9, SRSF7, SSH1, SSTR4, ST6GALNAC3, STAC, STAMBP, STAT6, STING1, STK4, STOX1, STRA6, STX1B, SUPT16H, SUPT6H, SYBU, SYK, SYT11, SYT4, SYT9, TAC1, TACR1, TAF1, TAF1L, TAF6L, TAF7, TAF9, TBC1D12, TBCD, TBX1, TBX2, TBX21, TBX5, TCF15, TCL1B, TDG, TEAD2, TEK, TFAP2B, TFB2M, TFR2, TGFA, TGFB1, TGFB2, TGFBR2, THG1L, TIMM13, TIPE1, TLN1, TLN2, TLR4, TMEFF2, TMEM37, TMOD1, TMOD3, TMSB15B, TMSB4X, TNF, TNFRSF11B, TNFSF4, TNIK, TNNI3, TNNT1, TNRC6B, TP53, TP63, TPO, TPX2, TRAF6, TRAK2, TRAM2, TRARG1, TREX1, TRIM25, TRIM40, TRIM6, TRPV2, TRPV5, TSEN34, TSKU, TSPY3, TTN, TTPA, TTYH2, TWIST1, TXLNA, TXNRD1, UBB, UBC, UBE2C, UBE2K, UBL5, UBQLN4, UBR5, UBXN2B, UBXN7, UFL1, ULK1, ULK2, UNG, UPF1, USF1, USP18, USP25, USP50, USP9X, VAMP1, VAMP7, VAV1, VAX2, VEGFA, VIL1, VPS18, VPS35, VPS4B, VPS52, VSTM5, WDPCP, WDR45B, WNT10B, WNT3A, WNT5A, WNT5B, WNT7A, WNT7B, WWOX, XRCC3, YWHAE, YWHAH, YY1, ZBTB7A, ZC3H12A, ZFP36L1, ZFPM1, ZFYVE1, ZFYVE16, ZIC3, ZKSCAN3, ZMYND11, ZNF354B, ZNF683, ZP4
Column: bt-30-1-98-supple2.xlsx-GO_BP-Unnamed_105

Genes (1086): AASDH, ABAT, ABCD2, ABHD16A, ABL1, ACACA, ACOD1, ACOT9, ACSL1, ACTC1, ACVR2B, ADAM15, ADCY5, ADCYAP1, ADIPOQ, ADNP, ADRA1A, ADRA2A, ADSL, AGAP3, AGER, AGL, AGO2, AGO3, AGT, AGTR1, AGTR2, AGXT, AIF1, AK1, AKR1C3, ALAD, ALCAM, ALDH5A1, ALDOA, ALK, ALOX12, AMELX, AMIGO3, ANG, ANGPT1, ANGPTL3, ANKRD6, ANO1, ANXA1, ANXA13, ANXA2, ANXA5, AP3M1, APAF1, APOA1, APOB, APOBEC1, APOE, APPL1, ARAP1, AREG, ARF6, ARG2, ARHGAP35, ARHGAP6, ARHGEF26, ARHGEF7, ARID1A, ARID4A, ARPP19, ARRB1, ARRB2, ARX, ASCC2, ASIC5, ATF2, ATG14, ATP1B3, ATP2B4, ATP6V0D1, ATP6V1B1, ATP6V1B2, ATP6V1F, ATP6V1H, ATP7A, ATRN, AUNIP, AUTS2, AVPR2, AXIN2, AXL, B3GNT7, BACE2, BAD, BAG6, BCAM, BCL11A, BCL2, BCL2L1, BCL2L2, BHMT, BICC1, BLK, BLOC1S6, BMP10, BMP4, BMPER, BPI, BPNT2, BPTF, BRAF, BRAT1, BRCA2, BRSK2, BTN2A1, BTNL2, BUB1, C15orf62, C1QA, C1QB, C1QTNF12, C1QTNF2, C2CD3, C5AR2, C9orf72, CACNA2D1, CACNG6, CAMKMT, CAMTA2, CASP3, CASR, CAV2, CAV3, CBFA2T3, CBLL1, CBR3, CBX8, CBY1, CCBE1, CCDC136, CCDC93, CCL18, CCL19, CCL2, CCL24, CCL3L3, CCL5, CCN3, CCNT1, CCR1, CCR2, CCR5, CD109, CD1C, CD28, CD36, CD38, CD9, CDC25A, CDC42SE1, CDH1, CDH22, CDK1, CDK5R1, CDK5R2, CDK5RAP2, CDK5RAP3, CDY1B, CEACAM1, CELF3, CELSR1, CENPE, CENPF, CENPN, CEP120, CEP250, CEP43, CFD, CFI, CHAC2, CHCHD4, CHD5, CHD7, CHEK2, CHI3L1, CHML, CHMP4A, CHP1, CHP2, CHPF, CHRNA4, CHRNA9, CHRNG, CHST11, CHST2, CITED1, CLASP1, CLCNKB, CLDN17, CLEC4D, CLEC4G, CLEC5A, CLIC3, CLK2, CLPX, CLSPN, CLU, CNBD2, CNOT8, CNP, CNR1, CNTN1, CNTRL, COBL, COL15A1, COL21A1, COL3A1, COL4A3, COL5A1, COL7A1, COMMD1, COPS8, COPS9, COX7C, CP, CPLX4, CPN1, CPS1, CPSF3, CRACR2A, CRAT, CREB1, CREBRF, CRH, CRHR1, CRK, CRKL, CRX, CRYAB, CSF1, CSF1R, CSNK1D, CSNK1E, CSNK2A1, CSTB, CTBP2, CTDNEP1, CTHRC1, CTNNA1, CTNNB1, CTSC, CTSS, CUL4A, CUX1, CX3CL1, CX3CR1, CXCL11, CXCR5, CYBA, CYBB, CYP11B1, CYP1B1, CYP26C1, DAB1, DAB2IP, DAPK3, DBN1, DCAF4, DCPS, DCTN1, DCUN1D3, DDRGK1, DDX3X, DDX56, DENND1A, DGKI, DHX36, DHX9, DLG1, DLG4, DLG5, DLX1, DLX5, DMD, DMXL1, DNM2, DNMT1, DNMT3L, DOCK1, DOCK2, DRD1, DRD2, DRD3, DTX1, DUSP1, DUSP10, DUSP22, DUSP28, DUSP3, DUSP5, DUSP7, DVL1, DVL2, DYNC1H1, DYNLT1, DYRK1A, DYSF, E2F1, E4F1, EDAR, EDN1, EDN3, EDNRA, EEF2, EFTUD2, EGFR, EIF2AK4, EIF2S3, EIF4EBP2, EIF4G1, EIF5A, ELK1, ELOVL2, EMC10, EMILIN1, EMILIN2, EML2, EMP2, ENY2, EP300, EP400, EPB41, EPHA4, EPHB3, EPHB4, EPPIN, EPS8L2, ERAP1, ERCC5, ERCC6, ERN1, ERO1A, ESR1, ESRP2, F13B, F2, F2R, FABP1, FABP4, FAM107A, FAM9C, FAP, FBN1, FBXO45, FBXO7, FBXW7, FDX2, FEM1A, FER, FEV, FGF10, FGF13, FGF17, FGF9, FGFR1, FGFR2, FGG, FIGNL1, FMN1, FMR1, FN1, FNBP1L, FNIP1, FOLR2, FOXO3, FOXO4, FOXP3, FPR3, FZD2, FZD6, GABPA, GABRB3, GADD45A, GATA3, GBA1, GCG, GCLC, GCN1, GDF6, GDF9, GDNF, GEM, GGA3, GH1, GHRL, GIPC1, GLI3, GLUD1, GLUL, GNAI1, GNAI3, GNB1, GNG12, GNL3L, GNPAT, GNRH1, GOT2, GPAM, GPATCH3, GPER1, GPM6A, GPS2, GPX1, GPX4, GRIA1, GRIN1, GRIN2A, GRIN3A, GRM5, GSG1L, GSK3B, GSPT1, GUCY2F, GXYLT1, H1-2, H3C11, H3C6, H3C7, H4C6, HAP1, HARS1, HAS2, HCFC1, HCK, HCLS1, HECW1, HES1, HHEX, HIBCH, HIF1A, HIP1, HIPK1, HLA-G, HMGA1, HMGA2, HMGB4, HMGCR, HMX2, HNRNPD, HOGA1, HORMAD1, HOXA7, HOXB2, HOXB9, HP, HPCA, HPSE, HRG, HSF1, HSP90AB1, HSPA13, HSPA8, HSPD1, HTR2A, HTR2B, HTR5A, HTRA2, HYOU1, ICAM3, IDH2, IFNA16, IFNE, IFNG, IFT38, IGF1, IGF2, IHH, IL10, IL11, IL13, IL1B, IL23A, IL31RA, IL33R, IL37, IL6, IL7, IL7R, IMPA1, INCA1, INHBA, INPP5D, INPP5F, INS, INTS7, IQGAP3, IRAK3, IRF6, ITGA6, ITGAM, ITIH3, ITPK1, IVNS1ABP, JAG1, JAK2, JAM3, KARS1, KCNB1, KCNC1, KCND1, KCNE5, KCNJ14, KCNJ2, KCNMB4, KCNS3, KDM6A, KIF11, KIF17, KIRREL1, KIT, KLF4, KLHL1, KLKB1, KMT2D, KMT2E, KRT13, KRTAP15-1, KRTAP6-2, LAMP3, LAMTOR2, LCN8, LDB1, LDB2, LDLRAP1, LEP, LGALS9, LGR6, LHCGR, LHX1, LIF, LIG4, LILRB5, LIN28A, LIPG, LOC102724971, LPAR1, LRFN5, LRP1, LRRC32, LRRK2, LRRN3, LTA, LTF, LY96, LYN, LYPLA2, LYZL4, MAP1B, MAP2, MAP2K6, MAP4K5, MAPDA, MAPK10, MAPK15, MAPK3, MAPK7, MAPRE1, MARK3, MAT1A, MATN2, MCL1, MCM4, MCPH1, MDFIC, MEF2C, MEFV, MEGF8, MEIS1, MESD, MFHAS1, MGARP, MGAT1, MGAT2, MGMT, MICAL2, MICB, MIF, MLC1, MMP12, MMP2, MMP8, MNDA, MNT, MON2, MRAP2, MRE11, MREG, MRPL32, MRPS25, MSH2, MSL3, MSX2, MTM1, MTOR, MTPN, MUC1, MUC5B, MUL1, MYB, MYLK3, MYO1C, MYO9A, MYOCD, MYOD1, MYOM2, MYRIP, NAB2, NACC2, NAGLU, NANOG, NANOS2, NAPA, NAPB, NAPEPLD, NASP, NCOA1, NDEL1, NDFIP1, NDUFB3, NDUFC2, NECTIN3, NEGR1, NEK6, NEK7, NELFB, NEUROD1, NF2, NFATC1, NFATC3, NFE2L2, NFKBIE, NIN, NIPBL, NKAIN3, NKX3-1, NLN, NLRP12, NME9, NMNAT1, NNT, NOD2, NOP10, NOS1AP, NOS2, NOS3, NOTCH1, NOTCH2, NOTCH4, NPAS2, NPHP3, NPLOC4, NR1D1, NR1H4, NR3C2, NRK, NRP2, NRXN1, NSD3, NSF, NSG1, NTAN1, NTRK2, NTRK3, NTS, NUB1, NUDT1, NUDT21, NUP205, NUP37, NUP58, OLIG1, OPRK1, OPRL1, OR52M1, OR56A4, OR5M11, OR5M8, OR6B3, OR8J1, OSM, OSMR, OXCT1, OXSR1, P2RX2, P2RX7, P2RY6, P4HA1, PA2G4, PADI2, PAF1, PAK1, PARK7, PATL1, PAX2, PCDHB7, PCK2, PCNA, PDE2A, PDE3A, PDE5A, PDK2, PDK3, PDK4, PDP1, PDS5B, PERP, PFDN5, PFKFB3, PGF, PGK2, PGLYRP4, PGM5, PGR, PHACTR4, PHB2, PHLDA2, PIDD1, PIGF, PIGG, PIGQ, PIGU, PIK3AP1, PIK3C2A, PIK3C2G, PIK3CA, PIK3IP1, PIM1, PIN1, PKD1, PLA2G2D, PLA2G6, PLAAT3, PLCB1, PLCL2, PLEK, PLIN5, PLN, PLXNA3, POLDIP2, POLE3, POLH, POLR2B, POLR2K, POLR3A, POM121, PON3, PPARD, PPARGC1A, PPP1R15B, PPP1R27, PPP1R3G, PPP2R1A, PPP2R5A, PRDX1, PRDX3, PRELID1, PRKAB1, PRKAG2, PRKCD, PRKCH, PRKCZ, PRKN, PRNP, PRR5, PSEN2, PSMA4, PSMB7, PSMC2, PSMC4, PSMD1, PSMD10, PSMD12, PSMD3, PTEN, PTGER3, PTGS2, PTPN2, PTPRE, PUM2, RAB21, RAB38, RAB5A, RAD1, RAD9B, RAP1A, RAPGEF2, RASA1, RB1, RBBP6, RBBP7, RBFOX2, RBMS3, RBMY1F, RBX1, RCN3, RDH11, RDX, RECQL4, REEP4, REG1A, REG3A, RELA, REN, RESF1, RFC4, RFFL, RFLNA, RFX6, RGMA, RGPD3, RGS1, RHBDD3, RHEB, RHOA, RHOH, RIMS2, RIMS4, RIOK2, RIPK1, RIPK2, RIPOR2, RNASE1, RNF138, RNF180, RNF26, ROBO2, ROCK2, ROM1, RORB, RPA3, RPL21, RPL27A, RPL3, RPL37A, RPS16, RPS27L, RPS28, RPS7, RPTOR, RRP1B, RSPO4, RTF1, RUNX1, RUNX2, RXRA, S1PR1, SCGB2A2, SCN11A, SCN7A, SCN9A, SDC2, SDK1, SEMA3E, SEMA5A, SEMA5B, SENP1, SERPINA3, SERPINB4, SERPINE1, SERPING1, SFRP1, SFRP2, SFSWAP, SGPL1, SH3GLB1, SH3RF2, SHANK1, SHANK2, SHC1, SHH, SHISA6, SHLD3, SHOX2, SIDT2, SIRT1, SIRT2, SIRT4, SIX3, SLC10A4, SLC11A1, SLC12A9, SLC13A1, SLC18A3, SLC25A10, SLC25A22, SLC25A31, SLC25A33, SLC27A1, SLC2A10, SLC2A8, SLC30A8, SLC34A1, SLC35H1, SLC5A5, SLC9B2, SLITRK5, SLITRK6, SLN, SMAD2, SMAD3, SMARCB1, SMARCD1, SMCR8, SMG7, SMYD3, SNAP25, SNRNP200, SNX19, SNX6, SOCS5, SOD1, SORD, SORL1, SORT1, SOX17, SOX4, SOX9, SPA17, SPAG1, SPAG17, SPI1, SPINK4, SPIRE1, SPTA1, SPTB, SRC, SRCAP, SREBF2, SRF, SRP14, SRPK1, SRR, SS18L1, ST13, STAC3, STEAP4, STK33, STOM, STOX1, STRA6, STX5, STXBP4, SULT4A1, SUPT16H, SUPT5H, SUPT6H, SUPT7L, SUV39H1, SWAP70, SYK, SYN1, SYT17, SYT8, TAB3, TAFA3, TAOK3, TAP1, TBC1D10C, TBX15, TBX3, TBXT, TDRP, TFAP4, TFRC, TGFB1, TGFB1I1, TGFB2, TGFB3, TGFBR2, TGFBR3, THRA, TIGAR, TIMM10, TIMP1, TIPARP, TLCD3B, TLR1, TLR5, TLR7, TLX3, TMBIM6, TMEFF2, TMEM79, TMEM9B, TMF1, TMOD2, TMPRSS6, TMSB4X, TNN, TNNC2, TNNT2, TOMM7, TP53, TP53BP2, TPD52L1, TRA2B, TRAF1, TRAF2, TRAK2, TREM2, TREX1, TRIM31, TRIM32, TRIM36, TRIM40, TRIM6, TRIM67, TRIM69, TRIP11, TRMT112, TRMT61B, TRPC1, TRPC3, TRPM6, TRPV1, TRPV4, TSLIG2, TSPY4, TTBK1, TUT1, TWF2, TWIST1, TWNK, TXNDC17, TXNRD3, TYMP, UBE2O, UBQLNL, UBXN2B, UFL1, UGGT1, UNC13D, UNC5B, UPP1, URI1, USO1, VAMP7, VDR, VEGFA, VIM, VPS11, VPS28, VSX1, VWC2L, WASHC5, WDFY2, WDR24, WDR81, WFDC1, WHRN, WNK1, WNK4, WNT1, WNT3A, WNT4, WNT7B, WNT8B, WNT9A, WTIP, XCL1, XDH, XIAP, XPNPEP1, YWHAG, YWHAZ, ZBTB1, ZBTB7A, ZC3H12A, ZFP36, ZFP36L1, ZFPM2, ZFX, ZFYVE1, ZNF207, ZNF268, ZNF451, ZNF580, ZNF683, ZNF830, ZP3
Column: bt-30-1-98-supple2.xlsx-GO_BP-Unnamed_106

Genes (1083): AAMP, ABAT, ABCA1, ABCA13, ABL1, ABLIM3, ACADS, ACAP3, ACER2, ACSL3, ACSM2B, ACTB, ACVR1B, ADAMTS12, ADAMTS16, ADCY2, ADCY6, ADCY9, ADCYAP1, ADCYAP1R1, ADD1, ADORA1, ADSS2, AFG3L2, AGO4, AGT, AGTR2, AGXT2, AK2, AK8, AKAP13, AKAP6, AKAP8L, AKR1B1, AKR1D1, AKT1S1, ALDH1A3, ALG10B, ALKAL1, ALPK3, ALX3, AMOT, ANGPT1, ANGPT2, ANKFY1, ANLN, ANO6, ANXA5, AP1AR, AP3S1, APEX1, APOA2, APOE, APP, ARC, ARF1, ARHGAP40, ARHGEF19, ARHGEF2, ARID1A, ARID2, ARL6, ARL8A, ARRB1, ASH1L, ASIP, ATF2, ATG4B, ATG7, ATP13A2, ATP1A2, ATP5PB, ATP7A, B4GALT5, B4GALT6, BAD, BAK1, BBS5, BBS7, BCL2L2, BCL9, BECN1, BEND3, BEST4, BIRC2, BLM, BMP10, BMP2, BMX, BPNT2, BRAF, BRD8, BTBD9, BUB1B, C12orf57, C1QC, C1QL3, C1QTNF1, C3AR1, CACNA1C, CACNG5, CADM1, CALCR, CALR, CAPN1, CARD10, CARD11, CASP3, CAV1, CCDC88A, CCL19, CCL24, CCL25, CCN2, CCN3, CCNB1, CCNT2, CCR3, CCR7, CCS, CD14, CD160, CD180, CD1D, CD200, CD28, CD34, CD36, CD40, CD63, CD99L2, CDC14C, CDC20, CDC20B, CDC25B, CDC25C, CDC42SE2, CDC6, CDHR4, CDK1, CDK12, CDK13, CDKL5, CEACAM1, CEND1, CENPH, CEP43, CER1, CES2, CFAP221, CFLAR, CHD7, CHGA, CHIT1, CHP1, CHRM1, CHRNA3, CHRNA5, CHST3, CHST6, CHTF18, CHTOP, CISD3, CKAP5, CLASP1, CLCA2, CLEC4C, CLEC4E, CLEC5A, CLIC4, CLK3, CLTCL1, CLU, CNR1, CNR2, CNTN4, CNTNAP2, COL5A2, COL8A1, COLEC11, COPS2, COPS5, COPS8, COX11, COX8A, CPAP, CPB2, CPEB3, CPS1, CPT1A, CRB1, CREB1, CRH, CRHR1, CRHR2, CRIPTO, CRKL, CRMP1, CROT, CRP, CRY1, CRYAB, CSDC2, CSF1R, CSNK1D, CSNK1E, CSNK2A2, CSRP1, CTC1, CTNNA2, CTSH, CUBN, CX3CL1, CXADR, CYBA, CYBB, CYFIP1, CYLD, CYP11B2, CYP26C1, CYP27C1, CYP2W1, DAG1, DAXX, DBH, DBN1, DCC, DCX, DDIT3, DDIT4, DDT, DDX11, DDX20, DDX39B, DHCR7, DHX36, DHX58, DIAPH2, DIPK2A, DKK1, DLG2, DLX2, DLX6, DNAH1, DNAJA4, DNAJB2, DNM2, DNM3, DNMT3A, DNMT3B, DOCK2, DPH1, DPYSL2, DRC4, DRD1, DRD2, DRD3, DRGX, DTX3L, DUOX1, DUOX2, DUSP10, DUSP18, DUSP2, DUSP6, DUSP9, DVL1, DVL3, DYNC1I2, DYNLL2, E2F1, E2F4, ECH1, ECPAS, ECT2, EDA2R, EDARADD, EDN1, EDN3, EDNRA, EDNRB, EEA1, EFNA1, EFNA2, EFNB2, EGFL7, EGR1, EHD3, EIF2AK2, EIF2AK3, EIF2AK4, EIF2B4, ELANE, ELAPOR1, ELAVL1, ELAVL2, ELOVL1, EME1, ENG, ENPP4, ENSA, ENY2, EOGT, EPB42, EPHA2, EPHA3, EPHA4, EPHB2, EPO, EQTN, ERBB2, ESR1, ESYT2, ETFBKMT, ETS1, EXOSC3, EXOSC8, EYA1, F2, F2RL1, FAF1, FAP, FARSB, FBLN1, FBN2, FBXO17, FBXO7, FBXW7, FECH, FES, FFAR1, FGA, FGF16, FGF2, FGFR1, FGR, FH, FKBP1B, FKBP6, FLNA, FMN1, FOLR3, FOXA2, FOXC1, FOXF1, FOXG1, FOXO1, FYN, FZD2, GAD1, GADD45B, GAL, GAS2, GATA2, GATA5, GBA1, GCDH, GCGR, GCH1, GCLC, GCNT2, GCSAM, GDF10, GDF7, GEMIN4, GEN1, GGA1, GGA2, GH2, GHRL, GHSR, GIPC1, GJB3, GLG1, GLI1, GLP1R, GLRA1, GLUD2, GNAL, GNAO1, GNG3, GNRH1, GOPC, GPAT4, GPD1L, GPM6B, GPR183, GPR4, GPS2, GPX1, GRAMD1B, GRB2, GRIK5, GRIN2A, GRIN2B, GRIP1, GSN, GTF2IRD1, GUK1, H1-3, H2AB2, H3-3A, H3C11, H3C8, H4C12, H4C16, HAUS5, HAUS7, HBEGF, HCN2, HDAC2, HDAC4, HDAC7, HDC, HEATR3, HECW1, HEG1, HERC1, HEY2, HGF, HLX, HMGA1, HMGB1, HMGB4, HMGCR, HMOX1, HNF1B, HNRNPA2B1, HNRNPL, HNRNPU, HOGA1, HOXA1, HOXA9, HOXB3, HRAS, HRG, HRH1, HS2ST1, HSF5, HSP90AB1, HSPA2, HSPB1, HSPB8, HTT, HUS1, HYCC1, IAPP, ICAM1, ID2, IDE, IDO1, IFNA17, IFT46, IFT54, IFT74, IGDCC3, IGF1, IGF2, IGFBP5, IGFBP7, IL10, IL10RA, IL12A, IL12B, IL17F, IL23A, IL2RA, IL31RA, IL36A, IL6R, IL9, IMPA2, INAVA, ING2, INKA1, INS, INSIG2, IQCF1, IQGAP1, IQGAP3, IREB2, IRGM, IRS2, ISLR2, IST1, ITGA3, ITGB2, ITIH4, ITPKA, JHY, JPH1, KCNA1, KCNC2, KCND2, KCNE2, KCNE4, KCNIP2, KCNJ11, KCNJ15, KCNK15, KCTD6, KDM1A, KDM6A, KHDRBS3, KIF22, KIF3A, KIF5B, KIT, KITLG, KLF10, KLK5, KRAS, KRT14, KRTAP6-3, LACRT, LCE3D, LCK, LDLRAD4, LEP, LEPR, LGALS9, LHB, LHX1, LIF, LILRA4, LILRA5, LILRB1, LIM2, LIMD1, LOX, LPL, LRFN2, LRG1, LRP2, LRP4, LRP6, LRRC8A, LTB, LTO1, LY96, LYPLA2, LYST, LYZL2, MAGEL2, MAP2, MAP2K4, MAP2K5, MAP2K7, MAP3K5, MAP4K1, MAP6, MAPK1, MAPK8, MARK2, MAT2A, MATN3, MCM5, MCMDC2, MECOM, MEF2A, MEF2C, MGAT4C, MICAL1, MIF, MIS12, MISO1, MITD1, MKLN1, MLH1, MLYCD, MMP12, MMP14, MMP7, MOS, MPO, MRM2, MRPL11, MRPL48, MRTFB, MSN, MST1, MSX1, MTCL2, MTERF4, MTMR6, MTOR, MUC1, MVB12B, MVD, MYB, MYC, MYF5, MYLK2, MYLK3, MYO5A, MYOC, MYOZ1, NAA40, NAA80, NAP1L2, NASP, NAT8, NAV3, NBN, NCAM1, NCK1, NDEL1, NDFIP1, NDNF, NDP, NDUFA13, NDUFB4, NDUFS1, NEDD4L, NF1, NF2, NFATC2, NFATC4, NLK, NLRP3, NLRP4, NME1, NMNAT1, NMUR2, NOB1, NOC2L, NODAL, NOS1, NOTCH1, NPPA, NPPC, NPY2R, NR3C2, NRCAM, NRG1, NRP1, NRP2, NRXN1, NSD1, NSUN2, NUDT6, NUP153, NUP50, NUPR2, OAS3, OCRL, OPA1, OPN1LW, OPN1MW2, OPRM1, OR1A2, OR1Q1, OR52K2, OR56A1, OR5AR1, OR5M11, OR8U3, ORAI1, OSTF1, OXSR1, OXT, OXTR, P2RX1, P2RX3, P2RX4, P2RX7, P2RY12, P4HB, PADI2, PALS1, PAOX, PAPOLG, PARD6G, PARP1, PARP9, PATL2, PAX2, PAX7, PAX9, PBX1, PCDHB6, PCID2, PCIF1, PCNA, PDE2A, PDGFB, PDK2, PDK4, PDX1, PF4, PFKFB4, PFN2, PHACTR3, PHAX, PHC1, PHPT1, PI16, PIGH, PIGX, PIH1D1, PIK3C3, PIK3CB, PIK3CD, PIK3CG, PIK3R1, PIM3, PIN1, PINK1, PIP5KL1, PIWIL4, PKD1, PKIB, PKM, PLA2G10, PLA2G12B, PLA2G6, PLA2G7, PLCB1, PLCG1, PLEKHA1, PLEKHG2, PLG, PLK1, PLXNA3, PLXNB3, PM20D1, PMAIP1, PML, PNP, POLR2C, POLR2L, POT1, POU3F2, PPARA, PPARG, PPARGC1A, PPME1, PPP1R11, PPP1R14A, PPP1R1B, PPP1R3B, PPP1R9A, PPP2R5B, PRCC, PRDM1, PRDM15, PRDM9, PRICKLE1, PRKAB2, PRKAG2, PRKCD, PRKCQ, PRKG1, PRKN, PROCA1, PROX1, PROX2, PSEN1, PSMA5, PSMB10, PSMB8, PSMC3, PSMC5, PSMD11, PSMD13, PSMD2, PSMD4, PSMD6, PSMD9, PTEN, PTGER4, PTGES, PTHLH, PTN, PTPN1, PTPN11, PTPN22, PTPN23, PTPN6, PTPRT, PXDN, PYCARD, PYDC2, QTRT2, RAB11FIP2, RAB17, RAB3A, RACGAP1, RALB, RALBP1, RAN, RAPGEF2, RARRES2, RASA1, RBM15, RC3H1, RCOR1, RECQL5, REG3G, RET, RFC2, RFC5, RGCC, RGN, RGS2, RHAG, RHOA, RHOC, RHOH, RIMBP3C, RIMS3, RIPK1, RIT2, RNASE2, RNF20, RNF43, RNF6, ROCK1, ROCK2, ROR1, RORB, RP1, RPL13A, RPL22, RPL23, RPL28, RPL35, RPL38, RPL4, RPS17, RPS27L, RPS29, RRAS2, RREB1, RRM1, RTKN2, RTL10, RUVBL2, RXRA, S1PR1, S1PR2, SACM1L, SAMD14, SAPCD2, SAR1B, SBDS, SBNO2, SCGB3A1, SCN10A, SCNN1A, SCP2D1, SDCBP, SEC14L1, SEMA3D, SEMA5A, SERPINF1, SERPINH1, SESN2, SETD6, SETX, SFRP2, SFXN2, SH3KBP1, SHC2, SHH, SHMT2, SHOX2, SIK1, SIN3A, SIRT2, SIRT4, SIT1, SKAP1, SKI, SLC16A1, SLC17A7, SLC22A2, SLC25A18, SLC25A3, SLC26A2, SLC26A6, SLC30A8, SLC34A3, SLC39A13, SLC44A2, SLC4A7, SLC6A1, SLC6A19, SLC6A3, SLC6A4, SLC7A11, SLC9A1, SLC9B1, SLCO2B1, SLIT2, SLITRK6, SLX1B, SLX4, SMAD2, SMAD4, SMAD7, SMARCD2, SMC1A, SMC3, SMN1, SMPD1, SMPD3, SMUG1, SMURF1, SMURF2, SNAP25, SNCA, SNF8, SNX12, SNX16, SNX18, SOD1, SOD2, SOSTDC1, SOX11, SOX17, SOX4, SOX8, SOX9, SPAM1, SPIN1, SPINK5, SPPL3, SPTAN1, SPTBN1, SRF, SRP19, SRPK2, SRSF1, SS18L1, SSH1, STAR, STARD4, STAT1, STAT3, STAT5B, STC2, STING1, STK11, STK26, STK36, STMN2, STOM, STRAP, STX1A, STX2, SUMO1, SUMO2, SUPT20H, SUPT6H, SURF4, SYCP1, SYN1, SYNJ1, SYP, SYT7, SYTL2, TAC1, TAP2, TBC1D30, TBC1D32, TBL1XR1, TCAF1, TCF7, TCF7L2, TERF2IP, TGFB2, TGFB3, TGFBR2, THBS1, THUMPD3, TIAM2, TIGIT, TIMM9, TIMP2, TIPARP, TIPE3, TLR2, TLR3, TLR8, TMBIM1, TMEM14A, TMEM59, TMOD1, TMOD4, TMPRSS11E, TMSB4X, TNC, TNF, TNFAIP3, TNFSF12, TNFSF14, TNNC1, TOGARAM1, TOR1A, TP53, TP63, TP73, TPCN2, TPM1, TPP1, TPR, TRAF2, TRAF6, TRAM1L1, TRAPPC3, TREM2, TRH, TRIM11, TRIM58, TRMT1, TRPM2, TRPM4, TRPV4, TSG101, TSPAN33, TSPY8, TTN, TULP3, TWSG1, TXNIP, TYW2, TYW5, UBASH3B, UBE2C, UBE2J2, UNC13A, UNC5B, USP13, USP33, USP43, USP5, USP50, UTRN, VAMP4, VAMP7, VANGL2, VCP, VEGFA, VEGFC, VEZF1, VKORC1, VPS11, VPS35, WAPL, WDR43, WDR74, WEE1, WFIKKN1, WFS1, WIPF3, WIPI2, WNK3, WNT1, WNT10B, WNT3A, WNT5A, WNT8A, XBP1, XCL1, XKR8, XPO4, XPR1, YOD1, YTHDC2, YTHDF2, YWHAH, YWHAQ, ZC3H11A, ZEB1, ZIC1, ZNF16, ZNF205, ZNF274, ZNF431, ZNF593, ZNF703, ZP3
Column: bt-30-1-98-supple2.xlsx-GO_BP-Unnamed_107

Paper: PMC8724844 (part 51 of 138)
